Paper: PMC6612641
Gene lists read by software from the paper's tables and supplementary files (Rummagene). Names were converted to human gene symbols, whatever the organism studied; row order is not kept.

Column: ACEL-18-e12970-s012.xlsx-Data_1-Feb_2018_Gene_ID; ACEL-18-e12970-s012.xlsx-Data_7-Table_1
Caption: Our RNA quantification method detects ~15,000 ncRNAs across brain and muscle (Figures S4 and **S5**)  Click here for additional data file
Genes (661): A1BG, ACADVL, ACOT13, ACP1, ACSS1, ACTR3B, ADA, ADAMTS9, ADAMTSL4, ADGRD1, ADPRHL1, AFAP1L1, AKIRIN1, AKT2, ALDH2, ALG13, ALKBH3, ANKFY1, ANKRD13C, ANKRD39, AOPEP, AP1G1, APOO, ARFGAP2, ARFIP1, ARHGAP36, ARK2C, ARL1, ARL16, ARMH3, ARPC2, ATG12, ATG3, ATG5, ATOX1, ATP1B4, ATP2C1, ATP5F1E, ATP5MC3, ATP5ME, ATP5MG, ATP5MK, ATP5PD, ATP6V0A1, ATP7B, ATXN7L1, BAG1, BCL6, BCL6B, BEX2, BICD1, BLOC1S2, BLVRA, BNC2, BNIP1, BOD1, BOLA1, BOLA3, BPHL, BPTF, BRD3, BUD31, C12orf76, C15orf61, C1orf54, C9orf85, CABLES2, CADM2, CAMK2B, CARD19, CARD8, CARNMT1, CASP4, CBFA2T2, CBR1, CCDC167, CCDC18, CCDC28B, CCDC50, CCDC69, CCT2, CD63, CDK5RAP3, CDKN2C, CECR2, CELSR2, CENPV, CEP57L1, CFAP61, CHCHD3, CHKB, CIAO2A, CIRBP, CISD1, CLCN6, CLTA, CMC1, CMC2, CNNM3, CNNM4, CNOT10, CNOT8, COA1, COA4, COA6, COA8, COL15A1, COL28A1, COL3A1, COL4A5, COL4A6, COMMD1, COMMD6, COMMD9, COPS9, COQ9, COX17, COX4I1, COX7A1, COX7A2, CPPED1, CPQ, CPSF7, CRADD, CREM, CTH, CTSL, CUX1, CYP1B1, CYP2E1, CYRIA, DAD1, DCAF13, DCLRE1A, DCUN1D4, DCUN1D5, DDB2, DDIT4L, DEGS1, DENND5A, DHPS, DHX33, DIMT1, DIP2B, DMD, DMRT2, DNAJC18, DNAJC19, DNAJC7, DPCD, DPH3, DPH5, DUSP3, DVL2, DYNLT1, E2F3, EBF3, ECHDC2, ECSIT, EFNA1, EIF3M, ELK3, ELOC, ELP6, EMC1, EMC3, EMC4, EMC7, ENO1, ENO3, ENOSF1, ENPP5, ENTREP1, EPB41L3, ERCC8, ERLEC1, EXD3, EXOSC1, EXOSC10, EXOSC3, EZH1, FAAH, FAM162A, FAM162B, FAM171A1, FAM229B, FANCE, FAS, FBXO22, FBXO42, FCER1A, FEZ2, FKBP7, FRMD3, FRYL, GAPDH, GAREM1, GCNT2, GDA, GEMIN6, GLRX, GLRX2, GNAS, GOLGA7, GOLGA7B, GPAT4, GPATCH8, GPC4, GPR27, GPX4, GRAMD1C, GREB1L, GRHPR, GRIA2, GRSF1, GRTP1, GSTO1, GSTZ1, GTF2IRD1, GULP1, HAX1, HCN1, HDAC5, HDAC6, HERC5, HEXIM2, HMBOX1, HMGXB4, HNMT, HNRNPM, HOMER3, HOXB2, HPGD, HSBP1, HSP90B1, HSPE1, HTT, HUWE1, HYCC1, ICAM2, ID1, ID2, IFT22, IFTAP, IGF1, IL20RB, IL32, INPP5B, INTS7, IQUB, IRX5, ITGA8, ITIH5, ITM2A, JADE2, JPT1, JTB, KAZALD1, KBTBD2, KCNMA1, KCTD1, KDM2A, KDM5C, KIAA1217, KIFAP3, KLF5, KLHDC4, KRT10, LAMTOR2, LAMTOR5, LARP4B, LCOR, LEPR, LEPROTL1, LGI1, LGI4, LGR5, LMO3, LRRC28, LSM1, LSM10, LSM4, MAGED1, MAGI2, MALSU1, MAMSTR, MAPKAP1, MAPRE3, MCTS1, MDFIC, MEST, MFF, MGRN1, MGST2, MICOS10, MIMS1, MINDY3, MLF1, MMADHC, MOB1A, MORN2, MPC1, MPLKIP, MPPED2, MPV17, MROH7, MRPL11, MRPL17, MRPL21, MRPL27, MRPL33, MRPL34, MRPL35, MRPL36, MRPL42, MRPL44, MRPL48, MRPL51, MRPL52, MRPL55, MRPS11, MRPS15, MRPS16, MRPS18C, MRPS21, MRPS24, MRPS33, MSI2, MSL3, MSRB3, MTLN, MTMR4, MTSS1, MTX2, MYEF2, MYH8, MYL6, MYLK3, MYLK4, NAA38, NCBP2AS2, NCOA1, NCOA6, NCOA7, NDN, NDST2, NDUFA11, NDUFA12, NDUFA2, NDUFAB1, NDUFAF4, NDUFAF5, NDUFAF7, NDUFB2, NDUFB3, NDUFB4, NDUFB5, NDUFB6, NDUFB9, NDUFC1, NDUFC2, NDUFS3, NEDD1, NEUROG1, NFATC1, NFIC, NLK, NME2, NOP16, NOP9, NQO2, NR2F2, NREP, NRROS, NSMCE1, NT5C2, NUDCD2, NUMA1, NUP205, NVL, NXF1, OLFML2B, OPN3, OST4, OSTC, OXCT1, PAAF1, PAIP2, PAM, PARM1, PARP16, PCDH9, PCDHB2, PCF11, PCNT, PCYT1A, PDCD2, PDE6D, PDE7B, PDIA3, PDLIM4, PFDN4, PFKFB2, PGK1, PGR, PHC3, PHF2, PIP4P2, PITRM1, PLA2G12A, PLAG1, PLGRKT, PMM2, PNO1, POLE, POLR1D, POLR2F, POLR2G, POLR2K, POLR3G, POLR3K, POMP, PON2, POP4, PPA2, PPIB, PPIC, PPM1L, PPP2CB, PPP2R5C, PREX2, PRKAR2A, PRMT7, PRRC2B, PSEN2, PSMA5, PSMA7, PSMA8, PSMB5, PSMB6, PSMB7, PSMC3, PSMD13, PSMD8, PSME3, PSMG4, PSPH, PTRHD1, PTS, PUM1, PWWP3B, PXDNL, QTMAN, R3HDM1, RAB4A, RAB5IF, RABAC1, RAD54L2, RADX, RAF1, RASSF3, RASSF4, RASSF8, RBFOX1, RBKS, RBM22, RBM23, RBM48, RBM5, RCL1, RFTN2, RGS9BP, RHOD, RIIAD1, RMDN1, RNF14, RNF181, RNF6, RNFT1, ROR1, RPL36, RPRD2, RPS19BP1, RPS20, RPS27L, RPS6KA5, RTTN, S100A16, SAP18, SAR1A, SARNP, SATB1, SCAF4, SCMH1, SCML2, SCUBE2, SDHAF3, SDHB, SDHC, SEC11A, SEC11C, SEC31B, SELENOT, SELENOW, SEM1, SERF2, SERPINF1, SETDB1, SF3A1, SF3B5, SF3B6, SFMBT1, SFXN4, SFXN5, SHLD1, SIN3A, SIRAL1, SKAP2, SKIC8, SLAIN1, SLC27A5, SLC28A2, SLC35E2B, SLC7A2, SLC7A6, SLIT2, SMAD3, SMIM12, SMIM20, SMUG1, SNAPC5, SNF8, SNRNP27, SNRPD2, SOCS2, SRP14, SRPRB, SSBP1, SSR3, SSR4, SSU72, ST3GAL3, STAMBP, STEAP4, STMP1, STX2, STX8, STXBP6, SUCLG1, SUPT4H1, SUV39H1, SYNPO2, SZRD1, TAF11, TAF2, TAFA5, TANK, TASP1, TATDN1, TATDN3, TCIM, TECPR2, TENM3, TIMM8B, TIMM9, TIMMDC1, TIPRL, TKFC, TMCO6, TMED2, TMEM108, TMEM11, TMEM134, TMEM14C, TMEM167A, TMEM266, TMEM59, TMEM9, TMEM94, TMEM9B, TMTC4, TMX1, TOMM7, TOR1AIP2, TOR3A, TP53RK, TPI1, TPM1, TPPP3, TRAPPC5, TRIAP1, TRUB1, TSC22D1, TSEN15, TSLP, TSPAN31, TSPAN6, TSPOAP1, TTC1, TUBGCP4, TUBGCP6, TUSC2, TXNDC17, TXNL1, TXNL4A, UBALD2, UBAP2, UBE2F, UBE2V1, UBL5, UCHL1, UCP3, UFC1, UFD1, UIMC1, UNC13C, UQCC2, UQCC6, UQCR11, UQCRH, UQCRQ, USE1, USP39, USP54, UTRN, VAMP8, VCF2, VPS45, VSNL1, VTI1B, WBP11, WBP2, WDR19, XPNPEP3, XTBD1, YPEL5, ZBED11, ZBTB16, ZBTB48, ZFAND2B, ZFYVE1, ZMAT5, ZMYM3, ZNF117, ZNF142, ZNF160, ZNF202, ZNF211, ZNF275, ZNF32, ZNF337, ZNF385B, ZNF385D, ZNF398, ZNF521, ZNF529, ZNF540, ZNF662, ZNF682, ZNF783, ZSWIM7

Column: ACEL-18-e12970-s012.xlsx-Data_1-Subset_of_common_elements_in_Muscle_CoV_2_and_Brain_CoV_3
Caption: Our RNA quantification method detects ~15,000 ncRNAs across brain and muscle (Figures S4 and **S5**)  Click here for additional data file
Genes (34): ADSS1, ARL8B, ATP5F1A, ATP5F1B, CAPRIN1, CDC16, CFL2, CLTC, CNBP, COPS6, CUL1, EIF3H, FHL1, HNRNPA2B1, HNRNPU, IARS2, IPO5, KCMF1, KLHDC2, METTL9, MT-ND3, MT-ND4, MT-ND5, NRDC, NSFL1C, NUCLEOLIN, PCMT1, PDIA6, PPP1CC, SUN1, TRIP12, UBB, UBR3, VDAC3

Column: ACEL-18-e12970-s012.xlsx-Data_3-Unnamed_1
Caption: Our RNA quantification method detects ~15,000 ncRNAs across brain and muscle (Figures S4 and **S5**)  Click here for additional data file
Genes (230): ACADVL, ADA, AKIRIN1, ALG13, AOPEP, AP1G1, ARK2C, ATG3, ATP1B4, ATP5MK, ATP5PD, ATP6V0A1, ATP7B, BCL6B, BICD1, BLOC1S2, BNC2, BNIP1, BOLA1, BPTF, C15orf61, CARD8, CBFA2T2, CBR1, CCDC18, CCDC50, CCT2, CD63, CDK5RAP3, CECR2, CHKB, CLTA, CNOT10, COL15A1, COL28A1, COL3A1, COMMD1, COMMD9, COPS9, COX7A1, COX7A2, CPPED1, CPQ, CREM, CYP2E1, DAD1, DCAF13, DEGS1, DMD, DPH3, DYNLT1, ECHDC2, EFNA1, EIF3M, ELP6, EMC3, ENO1, ENTREP1, ERLEC1, EXOSC10, EZH1, FAM162A, FAM229B, GPATCH8, GRAMD1C, GRHPR, HAX1, HCN1, HDAC5, HNRNPM, HOMER3, HSBP1, HSP90B1, HSPE1, HTT, HUWE1, HYCC1, ID1, ID2, IGF1, INPP5B, IQUB, ITIH5, ITM2A, JTB, KRT10, LAMTOR5, LEPROTL1, LGI4, LSM1, LSM4, MAGI2, MALSU1, MAMSTR, MGRN1, MOB1A, MORN2, MRPL21, MRPL34, MRPL35, MRPL36, MRPL51, MRPL52, MRPS11, MRPS24, MSI2, MTLN, MYL6, MYLK3, NAA38, NCOA1, NCOA6, NDN, NDST2, NDUFA11, NDUFA2, NDUFAB1, NDUFB2, NDUFB4, NDUFC2, NDUFS3, NLK, NME2, NOP16, NRROS, NSMCE1, NUP205, NVL, NXF1, OST4, PAIP2, PARP16, PCF11, PDE6D, PHC3, PLA2G12A, PNO1, POLR2G, POLR2K, POP4, PPIB, PRMT7, PRRC2B, PSEN2, PSMB6, PSMC3, PSMD8, PSME3, PTRHD1, PTS, PXDNL, R3HDM1, RABAC1, RAF1, RASSF8, RBFOX1, RBM22, RMDN1, RNF181, ROR1, RPRD2, RPS19BP1, RPS6KA5, SARNP, SATB1, SCMH1, SDHB, SEC11A, SEC11C, SELENOT, SERF2, SERPINF1, SKIC8, SLC7A2, SMAD3, SMIM20, SNAPC5, SNF8, SNRPD2, SOCS2, SSR3, SSR4, ST3GAL3, STEAP4, STMP1, TANK, TATDN1, TATDN3, TIMM9, TIPRL, TMCO6, TMED2, TMEM134, TMEM14C, TMEM167A, TMEM59, TMEM9B, TMX1, TOR3A, TRUB1, TSPAN31, TSPAN6, TSPOAP1, TUBGCP4, TXNDC17, TXNL1, TXNL4A, UBALD2, UBAP2, UFC1, UQCC6, UQCR11, UQCRH, UQCRQ, USE1, USP39, VAMP8, VCF2, VPS45, VSNL1, WBP2, ZBED11, ZBTB16, ZBTB48, ZMYM3, ZNF337, ZNF385B, ZNF521, ZNF540, ZNF783

Column: ACEL-18-e12970-s012.xlsx-Data_3-Unnamed_17
Caption: Our RNA quantification method detects ~15,000 ncRNAs across brain and muscle (Figures S4 and **S5**)  Click here for additional data file
Genes (83): ADGRD1, APOO, ARFIP1, ATP2C1, BAG1, BCL6, BLVRA, BUD31, C9orf85, CARD19, CCDC28B, CCDC69, CIAO2A, COX4I1, CTSL, DCUN1D5, DDB2, DDIT4L, DMRT2, DNAJC18, DUSP3, EBF3, ECSIT, ELOC, EMC7, ENO3, ENPP5, EPB41L3, FAM171A1, FRMD3, GCNT2, GLRX2, GPX4, GRIA2, HEXIM2, KCNMA1, LMO3, MAPKAP1, MLF1, MROH7, MRPL11, MRPL48, MSRB3, MTX2, MYEF2, NCBP2AS2, NDUFB9, NDUFC1, OPN3, PCNT, PDCD2, PLAG1, PLGRKT, POLE, POLR1D, PON2, PREX2, PSMB7, QTMAN, RAB4A, RAD54L2, RASSF3, RTTN, SDHAF3, SEC31B, SELENOW, SFXN4, SHLD1, SIRAL1, SKAP2, SLC7A6, SSU72, STAMBP, SZRD1, TMEM11, TMEM266, TTC1, UNC13C, USP54, WDR19, XTBD1, ZNF32, ZNF662

Column: ACEL-18-e12970-s012.xlsx-Data_4-Unnamed_1
Caption: Our RNA quantification method detects ~15,000 ncRNAs across brain and muscle (Figures S4 and **S5**)  Click here for additional data file
Genes (51): ARHGAP36, ATP2C1, BAG1, BLVRA, BUD31, CCDC28B, CEP57L1, COA6, DCLRE1A, DDB2, EMC7, ENO3, FAM171A1, GLRX2, GRIA2, GRSF1, HPGD, KBTBD2, KCNMA1, MAPRE3, MROH7, MSRB3, NCBP2AS2, NDUFAF5, NDUFB9, NT5C2, PFDN4, PGK1, PIP4P2, PPM1L, PPP2CB, QTMAN, RAB4A, RAD54L2, RTTN, S100A16, SEC31B, SELENOW, SEM1, SMUG1, SSU72, SYNPO2, SZRD1, TIMM8B, TMEM9, TTC1, USP54, UTRN, WDR19, XTBD1, ZNF32

Column: ACEL-18-e12970-s012.xlsx-Data_4-Unnamed_8
Caption: Our RNA quantification method detects ~15,000 ncRNAs across brain and muscle (Figures S4 and **S5**)  Click here for additional data file
Genes (295): A1BG, ACOT13, ACP1, ACTR3B, ADA, ADAMTS9, AFAP1L1, AKT2, ALDH2, ALG13, ALKBH3, AP1G1, ARFGAP2, ARK2C, ARL1, ARL16, ARMH3, ARPC2, ATG3, ATOX1, ATP1B4, ATP5F1E, ATP5MG, ATP5PD, ATP6V0A1, ATP7B, ATXN7L1, BICD1, BNC2, BOD1, BOLA1, BOLA3, BPHL, BPTF, BRD3, C12orf76, CABLES2, CAMK2B, CARD8, CASP4, CBR1, CCDC18, CCDC50, CD63, CDK5RAP3, CELSR2, CFAP61, CIRBP, CLCN6, CMC1, CNNM3, CNNM4, CNOT10, CNOT8, COA1, COA4, COA8, COL3A1, COMMD6, COMMD9, COQ9, CPPED1, CRADD, CREM, CYP2E1, CYRIA, DAD1, DCAF13, DHPS, DHX33, DIP2B, DNAJC19, DVL2, DYNLT1, E2F3, ECHDC2, EFNA1, EIF3M, ELK3, EMC1, ENO1, ENTREP1, ERCC8, EXOSC1, EXOSC3, EZH1, FAAH, FAM162A, FANCE, FAS, FBXO22, FBXO42, FCER1A, FEZ2, FKBP7, FRYL, GNAS, GOLGA7, GOLGA7B, GPAT4, GPR27, GRHPR, GTF2IRD1, HCN1, HDAC5, HDAC6, HMGXB4, HNMT, HNRNPM, HSP90B1, HTT, HUWE1, ID1, ID2, IFT22, IFTAP, IL20RB, IL32, INTS7, IRX5, ITM2A, JADE2, KCTD1, KDM2A, KDM5C, KRT10, LAMTOR5, LARP4B, LEPR, LRRC28, LSM1, MAGED1, MALSU1, MAMSTR, MEST, MGST2, MIMS1, MOB1A, MORN2, MPC1, MPLKIP, MPPED2, MPV17, MRPL17, MRPL33, MRPL34, MRPL35, MRPL51, MRPS11, MRPS18C, MRPS21, MRPS24, MSI2, MSL3, MTMR4, MTSS1, MYLK3, NCOA1, NCOA6, NCOA7, NDST2, NDUFA12, NDUFA2, NDUFC2, NME2, NOP16, NOP9, NQO2, NVL, OST4, OSTC, PAIP2, PAM, PARM1, PCDH9, PCYT1A, PDIA3, PDLIM4, PGR, PITRM1, PLA2G12A, PMM2, POLR3G, POLR3K, PPIB, PPP2R5C, PRMT7, PSMA5, PSMB6, PSMC3, PSMG4, PTS, PXDNL, R3HDM1, RAB5IF, RABAC1, RAF1, RASSF4, RASSF8, RBFOX1, RBKS, RBM22, RBM23, RBM48, RFTN2, RHOD, RMDN1, RNF6, RNFT1, ROR1, RPL36, RPS20, RPS27L, RPS6KA5, SAP18, SAR1A, SATB1, SCMH1, SDHB, SDHC, SEC11A, SEC11C, SERF2, SERPINF1, SF3A1, SF3B5, SF3B6, SFMBT1, SFXN5, SKIC8, SLC35E2B, SLC7A2, SLIT2, SMAD3, SMIM12, SMIM20, SNAPC5, SNF8, SNRPD2, SOCS2, SRP14, SSBP1, SSR3, STMP1, STX2, STX8, SUCLG1, SUPT4H1, TANK, TATDN1, TATDN3, TIMM9, TIPRL, TKFC, TMED2, TMEM108, TMEM14C, TMEM59, TMEM94, TMEM9B, TMTC4, TMX1, TOR1AIP2, TRIAP1, TSEN15, TSPAN6, TUBGCP4, UBAP2, UBE2F, UCHL1, UCP3, UFC1, UFD1, UIMC1, UQCC6, UQCRQ, USE1, USP39, VCF2, VPS45, VSNL1, VTI1B, WBP11, WBP2, YPEL5, ZBTB48, ZFAND2B, ZNF142, ZNF160, ZNF337, ZNF385D, ZNF398, ZNF682, ZNF783, ZSWIM7

Column: ACEL-18-e12970-s012.xlsx-Data_8-Unnamed_1
Caption: Our RNA quantification method detects ~15,000 ncRNAs across brain and muscle (Figures S4 and **S5**)  Click here for additional data file
Genes (46): ACADVL, ACSS1, ADA, ALG13, BCL6B, BNC2, C1orf54, CBR1, CCDC167, CFAP61, COL15A1, COL3A1, CYP1B1, EBF3, EFNA1, ELK3, EMC1, ENO1, ENPP5, FCER1A, GPC4, ICAM2, ID2, IGF1, IL32, ITIH5, ITM2A, KAZALD1, MEST, MLF1, MRPL35, MSI2, OLFML2B, OPN3, PARM1, PPIB, PREX2, RFTN2, RNF6, S100A16, SKAP2, SOCS2, TOR3A, UCHL1, UNC13C, VAMP8

Column: ACEL-18-e12970-s012.xlsx-GO_IPA_lists-Unnamed_5
Caption: Our RNA quantification method detects ~15,000 ncRNAs across brain and muscle (Figures S4 and **S5**)  Click here for additional data file
Genes (329): ACOT13, ADA, ADAMTS9, AFAP1L1, AKIRIN1, ALG13, AOPEP, APOO, ARFIP1, ARL16, ARPC2, ATG12, ATG3, ATP2C1, ATP5MC3, ATP5MG, ATP5MK, ATP5PD, ATXN7L1, BAG1, BCL6B, BLOC1S2, BLVRA, BNIP1, BOLA1, BPHL, BUD31, C12orf76, C15orf61, C9orf85, CADM2, CARD19, CARD8, CARNMT1, CBR1, CCDC167, CCDC18, CCDC28B, CCDC50, CCDC69, CCT2, CD63, CDKN2C, CEP57L1, CIAO2A, CLTA, COA6, COL15A1, COL3A1, COMMD1, COMMD9, COPS9, COQ9, COX17, COX4I1, COX7A1, COX7A2, CPPED1, CPQ, CREM, CTSL, DAD1, DCAF13, DCUN1D5, DDIT4L, DEGS1, DENND5A, DMRT2, DNAJC18, DNAJC7, DPCD, DPH3, DUSP3, DYNLT1, E2F3, EBF3, ECSIT, EFNA1, EIF3M, ELK3, ELOC, ELP6, EMC3, EMC4, EMC7, ENO1, ENO3, ENPP5, ERLEC1, FAM162A, FAM171A1, FAM229B, FCER1A, FRMD3, GAPDH, GLRX2, GOLGA7, GPC4, GPX4, GRHPR, GRSF1, GSTZ1, HAX1, HEXIM2, HNMT, HOMER3, HOXB2, HSBP1, HSP90B1, HSPE1, HYCC1, ID1, ID2, IFT22, IGF1, ITGA8, ITIH5, ITM2A, JPT1, JTB, KAZALD1, KBTBD2, KRT10, LAMTOR2, LAMTOR5, LEPROTL1, LSM1, LSM10, LSM4, MALSU1, MAPKAP1, MDFIC, MFF, MICOS10, MLF1, MOB1A, MORN2, MPC1, MPLKIP, MRPL11, MRPL17, MRPL21, MRPL27, MRPL34, MRPL35, MRPL36, MRPL44, MRPL48, MRPL51, MRPL52, MRPL55, MRPS11, MRPS21, MRPS24, MRPS33, MSI2, MSRB3, MTLN, MTX2, MYL6, NAA38, NCBP2AS2, NDN, NDUFA11, NDUFA12, NDUFA2, NDUFAB1, NDUFAF4, NDUFB2, NDUFB3, NDUFB4, NDUFB5, NDUFB6, NDUFB9, NDUFC1, NDUFC2, NDUFS3, NEUROG1, NME2, NOP16, NREP, NRROS, NSMCE1, NUDCD2, OLFML2B, OPN3, OST4, OSTC, PAIP2, PCYT1A, PDCD2, PDE6D, PDE7B, PDLIM4, PIP4P2, PLA2G12A, PLGRKT, PNO1, POLR1D, POLR2F, POLR2G, POLR2K, POLR3K, PON2, POP4, PPIB, PPIC, PPM1L, PPP2CB, PPP2R5C, PREX2, PSEN2, PSMB6, PSMB7, PSMC3, PSMD13, PSMD8, PSME3, PSPH, PTRHD1, PTS, QTMAN, RAB4A, RAB5IF, RABAC1, RASSF3, RASSF8, RBKS, RFTN2, RHOD, RMDN1, RNF181, RNFT1, RPL36, RPS19BP1, RPS20, S100A16, SAP18, SDHAF3, SDHB, SEC11A, SEC11C, SELENOT, SELENOW, SEM1, SERF2, SERPINF1, SF3B5, SF3B6, SFXN4, SFXN5, SHLD1, SIRAL1, SKIC8, SMIM12, SMIM20, SMUG1, SNAPC5, SNF8, SNRNP27, SNRPD2, SOCS2, SRP14, SSR3, SSR4, SSU72, ST3GAL3, STAMBP, STEAP4, STMP1, SZRD1, TANK, TATDN1, TATDN3, TCIM, TIMM8B, TIMM9, TIMMDC1, TIPRL, TMED2, TMEM11, TMEM134, TMEM14C, TMEM167A, TMEM266, TMEM59, TMEM9B, TMTC4, TMX1, TOMM7, TOR3A, TP53RK, TPI1, TRIAP1, TRUB1, TSLP, TSPAN31, TSPAN6, TTC1, TXNDC17, TXNL1, TXNL4A, UBALD2, UBE2F, UBE2V1, UBL5, UCHL1, UCP3, UFC1, UFD1, UQCC2, UQCC6, UQCR11, UQCRH, UQCRQ, USE1, USP39, VAMP8, VCF2, VTI1B, XTBD1, YPEL5, ZBED11, ZMAT5, ZNF32, ZNF385D, ZNF521, ZNF529, ZSWIM7

Column: ACEL-18-e12970-s012.xlsx-GO_IPA_lists-Unnamed_8
Caption: Our RNA quantification method detects ~15,000 ncRNAs across brain and muscle (Figures S4 and **S5**)  Click here for additional data file
Genes (157): ACADVL, ACSS1, ACTR3B, ADGRD1, AKT2, ANKRD13C, AP1G1, ARK2C, ATP1B4, ATP6V0A1, ATP7B, BCL6, BICD1, BNC2, BPTF, CBFA2T2, CDK5RAP3, CECR2, CELSR2, CHKB, CLCN6, CNNM3, CNNM4, CNOT10, COL28A1, COL4A6, CPSF7, CTH, CUX1, CYP2E1, DCLRE1A, DDB2, DHX33, DMD, DVL2, ECHDC2, ENTREP1, EPB41L3, EXOSC10, EZH1, FANCE, FBXO42, GAREM1, GCNT2, GDA, GOLGA7B, GPATCH8, GRAMD1C, GRIA2, GRTP1, HCN1, HDAC5, HDAC6, HERC5, HMBOX1, HNRNPM, HTT, HUWE1, IL20RB, INPP5B, IQUB, JADE2, KCNMA1, KCTD1, KDM2A, KIAA1217, KLHDC4, LCOR, LEPR, LGI4, LMO3, MAGI2, MAMSTR, MGRN1, MPPED2, MPV17, MROH7, MTMR4, MYEF2, MYH8, MYLK3, NCOA1, NCOA6, NDST2, NLK, NOP9, NT5C2, NUMA1, NUP205, NVL, NXF1, PAAF1, PARM1, PARP16, PCF11, PCNT, PFKFB2, PHC3, PHF2, PITRM1, PLAG1, POLE, PRMT7, PRRC2B, PUM1, PWWP3B, PXDNL, R3HDM1, RAD54L2, RADX, RAF1, RBFOX1, RBM22, RBM5, ROR1, RPRD2, RPS6KA5, RTTN, SARNP, SATB1, SCAF4, SCMH1, SDHC, SEC31B, SFMBT1, SIN3A, SKAP2, SLC28A2, SLC35E2B, SLC7A2, SLC7A6, SLIT2, SMAD3, TECPR2, TKFC, TMCO6, TSC22D1, TSPOAP1, TUBGCP4, TUBGCP6, UBAP2, UIMC1, UNC13C, USP54, VPS45, VSNL1, WBP2, WDR19, ZBTB16, ZBTB48, ZMYM3, ZNF117, ZNF337, ZNF385B, ZNF540, ZNF662, ZNF783

Column: ACEL-18-e12970-s012.xlsx-GO_IPA_lists-GRP2_genes_ROS_Age
Caption: Our RNA quantification method detects ~15,000 ncRNAs across brain and muscle (Figures S4 and **S5**)  Click here for additional data file
Genes (61): ACADVL, ADA, AOPEP, BNC2, BOLA1, CBR1, COMMD1, CPPED1, DAD1, DYNLT1, ELP6, FAM162A, FAM229B, GPATCH8, HDAC5, HSBP1, HSPE1, ITM2A, LSM4, MALSU1, MRPL34, MRPL35, MRPL51, MRPS11, MRPS24, MSI2, MYL6, NAA38, NDUFA11, NDUFA2, NDUFAB1, NDUFB2, NDUFB4, NDUFS3, NSMCE1, NXF1, PCF11, PDE6D, POP4, PSMB6, RABAC1, RMDN1, RPS19BP1, SEC11C, SERF2, SMAD3, SMIM20, SNAPC5, SSR3, STMP1, TMEM134, TMEM167A, TMX1, TOR3A, TSPAN6, TXNL4A, UQCR11, UQCRQ, VCF2, ZBTB48, ZNF783

Column: ACEL-18-e12970-s012.xlsx-GO_IPA_lists-GRP2_genes_ROS_opposite_AGE
Caption: Our RNA quantification method detects ~15,000 ncRNAs across brain and muscle (Figures S4 and **S5**)  Click here for additional data file
Genes (20): ARK2C, ATP1B4, ATP7B, BLOC1S2, BNIP1, CARD8, CBFA2T2, CCDC18, HNRNPM, HUWE1, MAMSTR, OST4, PARP16, PSEN2, RASSF8, RPRD2, TANK, TATDN1, USE1, VSNL1

Column: ACEL-18-e12970-s012.xlsx-GO_IPA_lists-Term; ACEL-18-e12970-s012.xlsx-GO_IPA_lists-Count
Caption: Our RNA quantification method detects ~15,000 ncRNAs across brain and muscle (Figures S4 and **S5**)  Click here for additional data file
Genes (21): DCAF13, LSM1, LSM4, MRPL17, MRPL21, MRPL27, MRPL34, MRPL35, MRPL36, MRPL44, MRPL51, MRPL55, MRPS11, MRPS21, MRPS24, MRPS33, RPL36, RPS19BP1, RPS20, SNRPD2, SRP14

Column: ACEL-18-e12970-s012.xlsx-in_vitro_ns_RAPA_Grp_1_2_genes-From_Data_Sheet_3_-_the_non_RAPA_responsive_gene_list_from_group_1
Caption: Our RNA quantification method detects ~15,000 ncRNAs across brain and muscle (Figures S4 and **S5**)  Click here for additional data file
Genes (55): ADGRD1, APOO, ARFIP1, ATP2C1, BAG1, BLVRA, C9orf85, CARD19, CCDC28B, CCDC69, COX4I1, CTSL, DDB2, DMRT2, DNAJC18, DUSP3, EBF3, ECSIT, ENO3, ENPP5, EPB41L3, FRMD3, GCNT2, GRIA2, HEXIM2, LMO3, MLF1, MROH7, MSRB3, MTX2, NDUFC1, OPN3, PLAG1, PLGRKT, POLE, POLR1D, PON2, PREX2, PSMB7, QTMAN, RAB4A, RAD54L2, RASSF3, SEC31B, SELENOW, SHLD1, SKAP2, SSU72, TMEM266, UNC13C, USP54, WDR19, XTBD1, ZNF32, ZNF662

Column: ACEL-18-e12970-s012.xlsx-IS_Connectivity_notes-IS_Up_-_USED_CM_database
Caption: Our RNA quantification method detects ~15,000 ncRNAs across brain and muscle (Figures S4 and **S5**)  Click here for additional data file
Genes (74): AASS, ABCG1, ACADL, ACOT11, ADGRA3, ALDH1L1, ALDH6A1, ATAD2, ATP2A2, BCL2L11, BDH1, BLTP1, BRD8, CBX7, CCNB1IP1, CEBPD, CERT1, CLIP4, CRBN, CTH, CTSF, DAZAP1, DDR1, DHTKD1, DPYSL3, ECHDC3, EIF1, EZH1, GCLC, GLUL, HBP1, HMGB2, HNRNPD, IGF1R, INSR, KLF12, KLF15, LDHB, LGR5, LPL, LRRC2, MAT2B, MCCC1, MROH7, MTF2, MYL12A, N4BP2L1, NUP210, OARD1, PCYT2, POLA1, PRDX6, PRRX1, RAB40C, RPL15, SATB1, SESN1, SGCG, SH3PXD2A, SLC43A1, SMIM8, SPSB3, TACC2, TUBGCP4, UBE2G1, UBE4A, UCKL1, UNKL, USP25, VPS8, XPO4, ZFAND5, ZNF274, ZNF282

Column: ACEL-18-e12970-s012.xlsx-IS_Connectivity_notes-IS_Down_-_USED_CM_database
Caption: Our RNA quantification method detects ~15,000 ncRNAs across brain and muscle (Figures S4 and **S5**)  Click here for additional data file
Genes (117): ABHD2, AGL, AK1, ANKS1B, ASCC1, ATP1A1, ATP1B3, B4GALT6, BPGM, CAB39L, CACNB1, CCDC25, CCDC69, CD151, CD38, CD99, CDK14, CDK2AP1, CEBPG, CERS6, COL15A1, COL5A2, COL6A1, CORO1C, CYFIP1, DAAM1, DAPK1, DHRS7, E2F3, ECT2, EDEM3, EML4, ERBB3, EZR, FARP2, FAT1, FERMT2, G0S2, GPD1, GRB14, GRIA3, GSR, GTF2E1, HEXIM1, HOMER1, ITIH5, KCNN3, KLHL2, KPNA2, KPNA5, LAMB2, LDHA, LGALS1, LRRFIP2, LRRN3, MAP7D1, MAPKAP1, MAPRE3, MAST3, MCC, ME2, MRC2, MSTN, MTDH, MTRF1, MUSK, MYBPC2, MYL1, MYL5, NCAM1, NDUFAF5, NETO2, NIN, NLK, NSF, NUCB2, PDHX, PDLIM7, PGK1, PHKB, PKM, PLPP1, PLXDC1, PMEPA1, PON2, PPP2R5C, PRKN, PSTPIP2, RAB29, RAB30, RCBTB1, RND3, RNF10, ROBO1, RXRG, SEC61A1, SEPTIN11, SFRP4, SLC16A10, SLC4A4, SOS2, SPARC, SSX2IP, STK38, STK38L, SYNC, SZRD1, TANC2, TSPAN15, TSPAN3, TSPAN9, TULP4, VCL, WWOX, ZEB1, ZMAT3, ZMYM2

Column: ACEL-18-e12970-s012.xlsx-IS_Connectivity_notes-Unnamed_15
Caption: Our RNA quantification method detects ~15,000 ncRNAs across brain and muscle (Figures S4 and **S5**)  Click here for additional data file
Genes (15): AR, ATP1A1, EGFR, EHMT2, HDAC1, HDAC6, HPGDS, JAK2, LCK, MTOR, PDE5A, RPL3, RPS2, SELP, TUBB
